Paper: PMC5758705
Source: Rummagene, which extracts columns of genes from supplementary tables. Genes are given as human symbols even where the study used another organism, and not in the table's order.

Column: 41598_2017_Article_18674.nxml--Metabolic_Pathway
Caption: remodeled from birth to adult, specifically, livers underwent large-scale changes in metabolic functions after birth**3**  Differentially expressed miRNAs and their transcriptional dependent target mRNAs which were associated with the postnatal hepatic metabolic functional changesALDH3A2ACADSBGSTACTHACSBG2
Genes (26): P4HA1 RRM1 PFKL ACSBG2 FABP3 LPL FABP5 CYP7A1 GOT1 ACO2 TAT ALDH3A2 HIBADH GLS SRM GATM BPGM LDHA TPI1 ALDH4A1 FADS2 PDHA1 GSTO1 SUCLG1 HMGCL FABP7
